Paper: PMC13740490
Gene lists read by software from the paper's tables and supplementary files (Rummagene). Names were converted to human gene symbols, whatever the organism studied; row order is not kept.

Column: GRP-2026-2878164-s004.xlsx-Sheet1-Table_S1_Predicted_drugs_targeting_the_five_candidate_key_genes
Genes (5): CD274, HBEGF, HMOX1, IRS1, MYC
